Paper: PMC8429692
Source: Rummagene, which extracts columns of genes from supplementary tables. Genes are given as human symbols even where the study used another organism, and not in the table's order.

Column: 41523_2021_319_MOESM3_ESM.xlsx-TableS2-Unnamed_1; 41523_2021_319_MOESM6_ESM.xlsx-Cometdataset_3-Gene_altered
Caption: Out of the 5**1**  Supplementary Data 1
Genes (40): AR, GNAS, NF1, MAP3K1, RUNX1T1, PGR, TP53, DDR1, MDM4, NOTCH2, ERBB3, KMT2C, MYC, FOXA1, CDH1, KRAS, CTNNB1, NCOR1, ERBB2, CCND1, CLTC, ZNF703, SF3B1, FGFR1, GATA3, ARID1A, CDKN2A, ARNT, BRCA1, RB1, RUNX1, TBX3, BRCA2, PIK3CA, ZNF217, KDR, ESR1, MAP2K4, ALDOA, PTEN

Column: 41523_2021_319_MOESM3_ESM.xlsx-controls-Unnamed_0; 41523_2021_319_MOESM3_ESM.xlsx-controls-Gene_altered
Caption: Out of the 5**1**  Supplementary Data 1
Genes (8): DDR1, CCND1, NOTCH2, KMT2C, TP53, CDH1, GATA3, PTEN

Column: 41523_2021_319_MOESM5_ESM.xlsx-CometData1-Mutation
Caption: and ctDNA values for individual participant after de-identification are publicly available in Supplementary Data **3**  Supplementary Data 3
Genes (29): PIK3CA, RB1, MAP2K4, SF3B1, TP53, KRAS, BRCA1, KMT2C, ERBB2, ERBB3, GNAS, GATA3, MYC, RUNX1, MAP3K1, CDH1, RUNX1T1, ZNF217, NOTCH2, PTEN, ARID1A, MDM4, NF1, NCOR1, ESR1, CDKN2A, CTNNB1, AR, BRCA2
